Source: Rummagene, which extracts columns of genes from supplementary tables. Genes are given as human symbols even where the study used another organism, and not in the table's order.

Genes (167): TMEM88 SLC25A1 ACADS ZFP36 PIGP FOS IFNAR2 TAF15 CLASP2 ITPR3 H4C3 BICRA TMEM120A RGS16 ALDH2 STAMBPL1 RHOBTB3 NXNL1 SYT4 SPATA7 ATP1B1 ETFB CREB5 NFAT5 BCAT1 SH3BP1 TSGA10 EEF1A2 AEBP1 CIDEC PPP1R15A CHST3 TMEM107 MAP3K2 SMG7 CRYBB2 CPXM1 ATP13A1 ERBB2 MX1 MTHFD1 PPP1R16B PARP9 TYRO3 SPRY1 CRTAC1 ETFRF1 MAZ CXCL14 BHLHE40 DUSP1 UBE2Z OAS2 MYOF CCND2 NDUFA10 BAMBI KBTBD11 OTUD4 ALDH6A1 TUBB2B PCYOX1 ZNF148 CYB5A SORBS1 CLYBL NFKBIZ GCSH MUC20 ATPAF1 MT1E DDR2 LRRC17 FABP5 CD96 SKI IRF7 FZD1 TLR7 HINT2 EGR1 PRND FBN2 ACAA2 ECHS1 SLC25A25 CARD8 LARP6 TAMALIN RRAGD LGALS9 XYLT1 ACACA ITM2A RBP4 PCCB AACS VASN ADAR CBX4 GCLM TNFRSF11B ETFDH NQO2 CIDEA PLA2G4C MN1 STEAP2 EEIG1 APOE CXCL16 CDKN1A CH25H P2RY13 MYO1D TSC22D3 CD276 DYRK2 NUDT2 MRPS15 DEFB1 ALDOB ABI3BP CFLAR BCOR ACY1 CPEB2 PAPPA RHBDF2 SYNJ2BP UBAP2L MGAT3 MX2 ZFYVE19 COX6A1 HELZ2 IER3 MPC2 TRIM5 DECR1 PID1 MIX23 TF ARHGAP23 TP53I3 LRFN4 DDR1 ZNF415 MAT2A MPC1 SMAP2 DBT TSPAN18 ARID1A VWCE CDC42EP4 KIF16B CRELD1 TPM1 STAB1 TPPP3 ADA2 ZFP36L2 ANKDD1A TRIM22 CRLF1 ZNF28
Column: pone.0053522.s004.xls-Male_VA_adjusted-ILMN_GENE

Genes (2458): MPST BCL11A MYO3B HAGH AMY1A TMEM255B VMP1 FANCG HACD4 WDR5 KCMF1 SYK KCNIP2 PPID CTPS1 ME1 ANAPC11 AGRN ZNF557 B3GLCT BCL3 AKR1C4 LONP2 EIF3K PALLD TUBB2B HM13 COQ6 CANT1 TIPARP TYSND1 PRSS21 CSNK1E PPP2R3A DDX47 TRIM22 CBL GPX2 SAP30L ATP6V1D SLC25A10 RMND1 ITPR1 SLC3A2 ZNF430 COX19 DYNLT2B FAM86B1 PPP1R18 ZNF746 PLAGL2 LPP SETD1B UQCR10 MICALL1 UTP15 PAXIP1 SCRG1 CTSH TAF1A UBTF BLZF1 PRL ATP5ME GMEB1 TSHZ3 OSBPL9 CNN1 STAT1 TRIM25 KCNQ3 PYGL AMOT CSN1S1 CPVL MEAK7 CCNE1 MOCS3 CXCL16 RAB25 HEBP2 MBTD1 PDLIM7 COQ9 COL4A1 SMS SLC23A3 ITGA5 GEMIN5 RANBP3L LEF1 CDK5R1 SLC35C1 ATP5MG PCGF6 ABCC1 OR10T2 STEAP3 CREB3L2 SGK1 AEBP1 LASP1 PASK IL6 HSPD1 PHKB AQP11 IGSF1 MSN NOTCH1 SRRM2 UQCRH CDC25C ZFP36 DMBT1 F2RL1 ANKFY1 FAM124B EIF2AK4 ARHGEF28 NUP98 HYOU1 IGSF9B PPP2R1B FNDC5 OPLAH KCTD15 USP7 ATP5PF FCER1A CYP2S1 NDUFA3 SFXN4 ATPAF1 CALD1 ANKRD20A1 LAT2 MAPDA ONECUT2 IER5L VENTX NUBPL ZNF251 OR2A1 PTGFR FAHD2B PTPRCAP RPL7L1 PDPR AKR7A2 SORCS1 FGF20 MRPL45 SLC35G5 YIPF7 SPTLC1 AMMECR1 CIITA NFU1 FCRL4 DACT1 ABCC2 HNRNPA0 ABCC3 SH2D3C MIX23 PCDH20 SPATA7 CHST4 ODC1 CALN1 LHPP SC5D HCFC1 PLA2G4C TAF15 RAB17 COMP PRDX3 STAT3 CCDC28A CFLAR ADAM10 PDE4B DENND2A SLC25A1 ACTB SLC11A1 PTCH1 EFEMP1 RORB FBLN2 CHD7 RETSAT CDC25B LRRC23 ABR LGALS2 PMP2 NOD2 ERBB3 KLHL29 ZFAND5 ADCK2 MED23 TMEM135 ALDH7A1 MCF2L2 P2RY13 PHAX CLDND2 PLEC IRF9 DOCK10 TUBB2A IL18BP SPP1 SLC22A5 EARS2 DNAAF5 KLF6 CRY1 DNASE2 DDR2 CRISPLD1 SLTM HNRNPM DHX33 BLOC1S5 MRGPRF FGF9 BEND3 VIPR2 SIPA1L2 SORBS1 NR4A3 PPIL3 CLSTN3 PLCXD3 DPYSL4 DNAJB12 NCS1 EPHX2 SUCLA2 BHLHE40 SLC38A8 HMGB1 GAR1 MNT FMO2 TCF20 CHPT1 TMTC2 NTNG1 IKZF1 IL1B IL15 TMEFF2 AP1G1 CBX4 TRABD DDT RDH5 TMEM143 LGALS9 UBXN2A TRIM68 STBD1 IFNLR1 KLHL8 ANKRD9 TST DUSP28 PNKD HMGA1 OASL NAT10 FMO1 SLCO3A1 IL22RA2 ABLIM3 CRISPLD2 LBP ISCU RBFOX2 DYRK2 BGN RB1 TCERG1 TMEM132A BRPF3 ETNK1 OSR1 TRIM5 PMEL DDX18 ZSWIM5 STC2 GYPC FRMD3 ARRDC4 SBSPON ATXN3 PAPPA CLSTN2 AMD1 ADAMTSL2 FGF19 MANEA SLC25A37 RCC1L DTX1 BRI3BP SERPINF1 GFPT2 PRKD1 PLEKHF1 ARL16 PLEKHO1 BCL9 ATP1B3 ACP2 OMD NDUFA13 CCNL1 CA8 CTSB BAG3 NUDT2 PHPT1 ZNF160 SERPINH1 ZFHX3 NDUFB8 PDZD8 CD3D TSC22D4 OTULINL DENND4C NRG1 FAM89A FGL2 FAM43B CCBE1 SCN5A SAMM50 TIAM1 AHSA1 C1QTNF9 HEATR3 SLC25A20 APLN C3 DCUN1D3 SMAD7 ETFRF1 CCL4L2 RBM3 SHROOM4 SLC35E1 OXCT1 HIGD2A PGGHG NDUFB10 MYOF SLC4A7 GMIP MRPL43 ZNF627 ZMIZ2 NLGN2 MACROD1 PCCA KCNH7 RNF113A MYBPC3 SLC2A1 DGCR6 NABP1 TMEM37 DLK2 RAB9A RASSF4 PHLDA3 DKK3 HCK ARMCX2 SLC25A16 SMG5 MUC1 CRB3 PAPLN OPA3 ATN1 PRODH CSNK1G3 DGAT2 SLC9A1 KLRG1 H4C12 ASPA SMYD3 BRIP1 PLS1 HMGB2 KANK1 NBN CPSF6 RIPOR1 ZNHIT1 ITGA10 GRB10 MSMB LRRC32 RUNX1 FOSL1 IL17RD TK2 CCNK CTHRC1 NAA38 ELN MOXD1 HLTF MCL1 ANKRD50 SYNJ2 GHR RNF216 CUX1 CYP4F11 PARP14 DARS2 CRYZL1 CLDN8 GBP1 DES TRMT5 AGPAT5 ACP6 DHX35 ECM1 HSPA6 AGR3 CREB5 GJB2 PDE4C MRPS7 CLCF1 TLE2 MRPS33 PID1 NUDT14 UGP2 SMG7 TAGAP DDX19B DERA IARS2 PDE3B TPD52L1 EEF1A1 EYA2 SMPDL3A ELOVL5 FILIP1L HSCB C1QTNF4 SPRR3 CLIP3 NME1 MMP7 TFAP2D TFF2 ADAM15 MUC5AC SLAMF6 SMC2 KLHL27 FOXD2 AGTPBP1 ZEB1 SSTR2 HBB DEFB109B KITLG UQCC1 LRRC37B SLC39A14 ACACA C1QTNF1 LINS1 LMOD3 RELN CTCF TMEM33 BDH1 RHOQ ADGRE2 PPAN AP4E1 KCNJ16 MTHFD2 PDGFRL METTL21A ACADM LILRB3 EPCAM SNAPC1 PIM1 CYP4F12 ARHGAP24 APLNR GC NSUN5 WDR20 SH3BP1 GULP1 IGSF21 ACY1 AIF1 MORF4L2 MTARC2 SLC22A4 ZNF415 IFNE AQP7 ADAR NDUFS8 NTN1 CCL18 CYB561 PAQR7 SLC1A5 MSX1 ZBED4 SYNE2 TPR GOLIM4 COL6A2 SCGB2A1 SHROOM2 FBN2 HAPLN3 DDAH1 FUBP1 SRRT TPPP CLEC3B SEMA4D ADRA2A CD320 SUOX ABCE1 CSRNP1 MPP4 PEX11A PLAUR PRSS27 LPL CAT PLA1A POLR1E CARD8 CLC MRPL53 TTYH3 UQCRFS1 BCAP31 LYRM4 PARD6G MRPL57 RHOT1 EXT1 PFKFB1 MCTP1 CEMIP VASN UQCRC1 COL8A1 NME2 SELE RIN2 MEF2C CEBPD SLMAP SIRPA SLCO4A1 FCN2 ALDH1L1 EEA1 SOS1 PEBP1 MAPK10 RREB1 BTG2 EDNRA PHLPP1 ZNF614 DDX49 ATP8B2 HGD ICA1 TCEAL4 SH3TC1 FBXO28 RASL11B METTL5 ZDHHC11 SP1 SPAG9 CDC50B HS6ST2 JPH2 ADAMTS8 PIGP RPL39L MICALL2 SEMA3A HERC5 VOPP1 MYL9 PRKCE TGFB3 GUCY1A1 RAB12 OVOL2 ZNF577 NFKBIZ PPM1K LAMA4 GLYAT BTBD3 KCNJ4 AKAP7 PXMP2 ZNF664 BOK APIP LETMD1 ERGIC3 SLC11A2 KCNK6 ACOX2 MAP1A RTN4 SAC3D1 CCL23 UQCRQ RPA1 SPATA18 NUTF2 TMEM39A MAP4K4 MCUR1 DBI HFE COLEC11 OAS2 IPO8 DMXL2 PTP4A2 CRTAC1 FOXC2 SULF1 CDCP1 CST1 STEAP2 EYA4 CA9 ITIH4 ASGR2 SH3BP5L UFSP2 PELI1 ODAD2 NEXN ACSL4 PHKA2 LAMP3 CADM3 POLN SLC39A6 LAD1 ARID2 FGFR4 YWHAE L2HGDH HLA-DRB4 CCL15 MAGT1 MMP19 CAV2 PTHLH TFDP1 OLR1 ZNF473 TRAPPC2 PGGT1B WAPL ACAD11 AIFM2 SERPINA5 GCDH GCNT3 AKAP17A RAPH1 RGS22 NET1 PI16 LIAS MATN2 ATP9A NME4 PCDHB4 AFMID TRIM47 THBS1 YEATS4 SLC14A1 ADCY1 GSTCD FOXD1 NUTM2A NUP188 DNAJB5 CFAP58 KLHDC2 TRIM13 NDRG4 HACD3 OLFM1 TAGLN3 HEG1 TM4SF19 ZNF14 DHRS3 FGFRL1 MRPS18B SERINC3 H2AC18 KIT MS4A14 MGMT ACAA2 ACVR1C PRUNE2 SLC2A12 TARP CHRD OR11H1 KL C5 BBX NDUFS4 SLC39A1 HERC6 WEE1 FZR1 TP53I11 S100A1 MX1 SPINT1 CSF2RA DFFB CTLA4 ZDHHC9 TMEM184C ZNF598 SYNPO2 KLC1 CEACAM6 IDH2 TLCD5 SSBP3 CSF1R APCS ERBB2 DRD2 CAPN12 RGMA TNFRSF11B RHOB ITGB1BP1 TM4SF4 IL18RAP RAET1G CNN2 RAB11FIP5 CYP2J2 CHCHD5 ITGB2 CCL3 PPFIBP1 SPRY1 CPEB1 FBXW11 TRIM51 DDHD2 ZNF331 BARX1 NDUFB3 SMAP2 RBM12 COL6A1 RGN CDH1 MPC1 E2F3 HYAL2 MOAP1 RBMS1 NCOR1 TNFAIP2 CKS1B AEBP2 SLC3A1 STAMBPL1 HADH CCL4L1 CDK20 SDHB HIGD1B SLC27A1 ID3 COXFA4L2 ABL2 NMB DLG4 INPP4B C1QL4 SBNO2 ANKRD22 COQ10A NPHP4 CHAMP1 XRRA1 GAMT CDK14 RAMP1 CCNB1IP1 KCTD5 NDUFA11 RHOBTB3 TMEM11 PDZK1 WDR33 ENG HS3ST3A1 BATF3 MPPE1 NCKAP1 SEH1L GAP43 ALDH1A3 ALPP MYO1A NCAM1 UNKL AGPAT2 PPP1R16B GPSM1 PALM2AKAP2 MAG DIS3L2 MAP3K14 MRPL38 EGR3 TSPAN3 APOL2 PTGDS DSE FMC1 ADA2 IL4R ENTR1 TRAF3 PLXNA1 MBD6 ABHD14B ALDOC LGALS3 WAS CA3 ETS2 OLFM4 PDZRN4 EIF5B BCR NRCAM SERPINF2 HBEGF KLF10 COX8A HSPB2 TRIM44 TAF1L TOR1AIP2 NR4A2 SDF4 GCNT1 ADCY9 ATRN HACD2 PRDM7 SEMA3E CD248 PRKX TMEM35A TSGA10 FOS PLPPR2 CYP1A1 GPT TJP3 MRPL41 FIS1 FHL3 CALR3 CTSZ VTI1B GADD45B PLP1 FAM13A LRRC8A CRLF1 GPX4 TOMM34 CRELD1 MTMR12 GLIS3 APOLD1 ZNF264 PRDX5 MDFIC RCC2 ITM2A SOX10 SPHK1 IQSEC1 ITGB3 RBM39 PLSCR1 TIAM2 TAMALIN TP53BP2 DSP PC REC8 ITGA4 UCK2 ECHS1 PRDM10 DCAF11 IPO5 CYP19A1 PCYT2 POLR2A VPS37C SLC35F2 HSD17B7 PTGS1 MFSD11 LARP1B GLRB EID2B GAL CDKL1 ALDH6A1 RFFL PMM2 PEX16 DBT LIN7B TAS2R9 HOXA4 ARHGAP1 MGST1 HIBCH FMO3 HELZ2 ACOT13 IGLL1 ALDH9A1 SEMA4B AQP1 SRF ACADL LMBR1L RGS19 CST6 EIF5A ANKRD11 BLOC1S1 BTBD6 PCSK1 GPD1 ETFA GABPB2 NLRP8 YRDC SHPK CTTN TRIM55 CD1C SERTAD1 CLMN TMEM131L ENDOD1 SESTD1 KMO CFI CLEC16A CCL26 GLI3 TCN1 CXCL8 ST6GAL1 PNPLA2 PPIP5K1 DUSP1 ST7 SYVN1 DNPEP CD276 MIDN PIGR TGIF1 CHRNA5 MRAP ZC3H12A DDR1 HABP2 SPRY4 SH3RF2 DDX17 VTCN1 PTPRH DLD SLC7A5 RBPMS CGNL1 MIGA1 EXOSC2 FERMT2 G3BP2 AGBL5 FZD1 FNDC1 SON ISCA2 SFTA2 NPR2 RRP9 UGT2B15 SLC2A3 NFAT5 SCG5 MPRIP SFRP5 SPINT2 U2AF1 CCL5 EEIG1 RPS15 SLC26A3 MMACHC FCRLA TMEM51 SPN HAS2 MAPK13 YPEL3 PLEKHB1 ALKAL1 RGMB TNFSF10 DNER DFFA PTPRE TMEM120A MAT2A MKX KRR1 NDUFA9 ZNG1E IFNAR2 PKD1L2 TSPAN8 MRPS31 GABRE PIR OXR1 WHR1 SCLY PROM2 ZDHHC18 CDO1 HADHB UGT2B11 ZFPM1 CYP4F3 SUCLG1 ALCAM SLC71A2 CYFIP2 TFAP2A PDLIM1 AIFM1 WASHC3 PCCB NFS1 SELENOM MAGED2 KCNJ8 SYTL4 DCAKD PANK1 SLC9B2 RASSF2 CCND2 SAA2 RNASEH2A CRLS1 STEAP1 ANKRD44 PVR ZSCAN2 EML4 CS BCL2L1 WDSUB1 GLI4 AK3 DYDC2 KTN1 COX5A KLHL5 FAM3C INMT NR1H3 IPO7 XYLT1 ADCY3 ATP5MC2 ELOVL6 SEMA6B CEPT1 PITX1 STAB1 TRIM28 MS4A6A LYZ NDUFS3 DAPP1 ADGRG1 ARPC3 BAIAP2L2 PTGS2 CA2 IL33R SDHA RRP12 TNFRSF14 PLEKHA1 TCF7 IL1RAP ATXN2L PTPN13 SYNJ2BP IFT27 MYH10 HNRNPA1 MOB4 APOE TGM2 POFUT2 RNF150 LRWD1 TSSK6 GRK4 AEN HIVEP1 ARMC8 ADAM19 MYC ATP2A2 ADAM23 ATP5MF CDKN2C GSTA1 PRR16 PPIC GPATCH4 PCDHB5 PGF BIRC2 HOXA13 CSF3R BIRC3 EPHA2 SULF2 ENO3 ATP23 PIP4K2B SH3RF3 HSDL2 HACL1 AMZ2 MOB3C CANX ADSS2 DIP2B CAMK1 ANPEP CTSK RRAGD PLAAT5 FXYD2 PLCL2 PPP1R10 GNG11 CAPN5 IFT74 IVNS1ABP OSGIN2 DGAT1 ATF2 ISOC1 PDHB MYO6 RBM4 HAPLN4 ACTC1 TDRD1 SNRNP70 CD8B KRTAP21-1 HIRIP3 TSPAN18 DUSP5 AACS GMDS RTL8A ERN1 CXCL2 COX6A1 ASCC3 TRIOBP ERICH1 IRF2BP2 NAMPT ARSB DAB2 GSTA2 DUOXA2 ATG14 LDAF1 BMP2K MT1E ACADS MYO1D HS3ST1 HSD17B4 MBD4 TXNRD1 CD28 TSEN2 KCNK2 GAREM2 RRS1 NUAK1 KCNA5 GMEB2 FLYWCH2 FECH FLRT2 NIBAN2 ACTG1 FRMPD3 RPL13 NDST1 SNTA1 ARID3A MMUT TLR7 MME TMEM43 HBA2 CRCP MAZ ZMIZ1 AKR7L ADGRG6 ZC3H4 MTARC1 CDC14B NNAT TSPYL2 CRP MXD1 TSPO FARP1 FZD9 HMOX1 CHORDC1 NLN PDE1A YTHDC2 RFX2 TRA2A CMBL DDX51 BHLHE41 TACSTD2 MAP3K2 CD83 TTYH2 ALDOB FAM135A HOXA3 SMAD6 FKBP1A ABCG2 CPT2 ACOT4 FDFT1 BCKDHA GZMH NCOR2 APP SLC19A3 TMEM50B GRIN2D PMPCB MYO1C NOL10 SYTL2 PLIN5 STUB1 ZNF69 PECR DONSON NDUFAB1 PLEKHG2 MMP23B MKKS CD36 CCL3L3 ALAD RND3 FMOD USP49 RNF14 PPRC1 SLC44A3 ANGPTL7 CMTM7 TNRC18 CYB5A CNTN3 MPZL2 BTN3A1 GINS2 ANKDD1A GRB14 NPPA HERPUD1 MYH9 SQLE LOXL1 LRP8 APOC1 MYH3 EDN1 SGCG MTCP1 ABI3BP CAVIN2 TMED10 TYRO3 SMN1 ITGA3 MCM7 MRPL40 SLC25A22 ZNF713 WDR47 PLAAT3 SERPINB6 CACNB2 YOD1 PARVG SLC17A4 SDF2L1 EEF1A2 SH2B3 GPI GPR4 DOCK11 NXNL1 MCEE RNF175 CEBPB EGFL7 SCNN1A ACVR1B PNMT BRMS1L RIGI NTRK1 IPO4 COX17 FOSB WDR44 ZFP36L2 BCAP29 MINDY1 EGR1 TP53BP1 OR51E1 CRYBB2 SOCS3 NFKBIA TPM2 NCOA7 RAD50 ZNF32 TNC SSBP2 ZNF394 OAS1 NAP1L3 ZNF696 WASHC2A NCF4 TOB1 PARP12 PIGV PHTF2 ALDH3A2 STX1A SUCLG2 BNIP3 CCL8 HOXA2 EEF2K MAL PEPD RARA TFRC NDUFB11 BCOR STX19 PTPN4 ECEL1 FOXK1 ZNF682 MCCC2 CAD SPRED1 NUDT11 ZNF562 EPSTI1 FGF18 RYBP HDDC2 KCNS1 CCL19 MADD POLR2I STX6 CNOT6 ATG10 SSR2 SLC30A6 KIAA0408 CASC3 RAB11FIP2 MTIF3 RAB27A ARHGEF17 DCTN4 HIBADH IGDCC4 NUDT6 CLEC2D ACMSD WDR35 ATP1B1 GADD45A LIPG FASN ATP5F1D CAMTA1 CEP152 CHSY1 LEPROT CFAP74 FAM234A DCK H2AJ CH25H TTC8 TRIM2 ARHGDIA SNX21 ZSCAN26 HEYL CAMK1G WNT2 DACT3 DYRK1A FOXQ1 ADHFE1 NUP62CL CEMP1 LRIG1 SH3PXD2A NDUFA1 TAC1 GABRP PATL1 ZNF148 TRPC3 NOX4 EHD4 ME3 DDX39A KIF16B SF1 UGT2A3 PANX1 MMP1 THYN1 SLC43A3 MAGEB16 NOLC1 QDPR NDUFB7 UGT2B28 SYN2 TMEM80 NLRP3 RNF149 L3MBTL2 USP14 NDUFA7 XRCC2 FRMPD2 NRXN2 SEC24D RGS1 ACO2 LILRA3 ZNRF3 JCHAIN ALG3 RIOK3 PLPPR4 TMEM131 IDH1 RBP4 LGALS1 DIAPH1 OR5P2 MCM4 ACSS2 ARHGAP22 SLC20A1 TPSAB1 IQCK DDIT4L LGALS12 ETFB LRRC28 ST8SIA4 IFNB1 CLCN6 ZSWIM4 ITPR3 RGPD1 H1-10 MEIS2 MCCC1 STXBP4 TM7SF3 ARRDC3 SIGLEC16 KLF8 STX8 CCR2 PDLIM3 JUNB TCTA CPEB2 ADAMTS1 SLC29A4 GK TEAD4 OSBPL1A ZFTRAF1 IL17D ANXA13 CDH6 LARP6 SERPINB2 OLFML2A KCNMB1 ZYX CYC1 UXT GDF15 TUFM DECR1 CALB2 NDUFA10 PRRC2A WNT11 LCN2 TMPRSS2 CDH15 SHISA5 ARMCX3 GOLM2 MLKL FCGR3B HNRNPA3 POLE4 SF3B4 MGAT3 CSE1L GSTK1 CD24 TMEM158 ARL6IP5 H4C3 PRR5 HNMT MOCS1 UBD LRFN4 ADGRG2 CLASP2 VCAN ITGAV ASS1 LPCAT1 TENT5B PRMT8 BAIAP2L1 LMO4 METRNL HNF4G MPC2 TNPO1 ATP10B NNT RRP1B VEGFB MRPS15 PNRC1 TGFB2 ELL SNAI2 KIAA0513 MTA1 RAMP2 BANK1 GPNMB CALCA MYADM SYT13 RAN KCTD7 PIP4K2A CD69 RNF4 RBM10 DSG2 HNRNPAB TMEM200A EIF4EBP1 PLXNB3 HNRNPH2 IDH3B MLYCD PEMT FABP5 TIPE3 FLYWCH1 ZNF28 KLF4 PHF14 ISLR2 RRM1 LHCGR PIK3CD MYD88 NDUFB5 ELMO1 NTAN1 PRKAG2 F3 CLDN7 SP110 VWA1 PIAS2 MX2 TP63 TUBB3 MAMDC2 FARSB BCL9L COX5B GBE1 TMX4 NAP1L1 CNNM3 RABAC1 PTPN23 GZMK OTC ZNF641 ACTA1 SNX3 HYI CCN2 ZNF791 FAH JAM2 NBPF10 RBP7 SHROOM3 BCAS4 ATOX1 LSM3 PCLAF NUP58 BCAT1 PHYH ABLIM2 MRPS11 TRH BBS2 MYOZ3 TNFRSF12A CIDEA PROM1 LDLR JUN MTAP STX11 DNAJB1 SP2 CD27 CXCL14 USF2 SLU7 CA5B SLC43A2 RHBDF2 PKN2 PWWP3B ABCC4 PODN CRIP1 DLC1 GOLGA6B CELF2 PARP9 SERPINE1 DENND1A HSD17B8 CNFN APOOL NF1 SIK2 NUCLEOLIN ENPEP TMEM14B SIGLEC1 SPINK1 RGS16 MYCT1 TTC14 MTHFD1 URB2 DIS3L ALPL SIRT5 BCKDHB AMY1B MUC20 ADARB1 STMN2 F5 TGFBR2 TPP1 CXCR4 ALDH2 STMN1 TJP2 MAP1S MRPL22 COX4I2 PDHA1 P2RX1 C1QTNF3 TSPYL4 CXXC5 NAV2 RAP1GAP VEGFC SNX30 FKTN MYO1F ZNF763 ST3GAL1 IL7 HSD17B12 ZNF652 GNG4 BCAS1 CBR3 LDHB LGALS4 GATAD2A PTPRO FBXL20 PMM1 CD8A DCXR UPF3B PTCHD1 HRC IFNL3 ACYP2 BEGAIN ZP3 ELF4 MTHFD1L DEFB1 GPM6B CDC42EP4 MFAP3 TRIM26 THBS3 XPNPEP3 GPR183 ATP1A2 OAS3 SPEN MPDZ CABLES1 CREBBP ITGA11 STRIP2 CCDC32 ACTG2 IFI27L2 ZMAT3 PRRX2 NXF1 SELENBP1 PRND TSEN54 UPF3A PFKFB4 HLA-DOA WDR45 DOCK9 TLE4 RGS5 SLC7A1 MERTK DDX3X RALA NDUFV2 HAX1 ZNF239 PRTG PHACTR2 TMEM88 RASA2 CAMK2A NUDT21 B3GALNT1 TANC1 TAS2R45 TFF1 ING2 TENT4B PKHD1L1 GPBAR1 HELB RPS6KC1 PRR15L HELLS COL24A1 SRC HINT2 MON1B CLN5 SENP6 SHANK1 NDUFA8 CAB39L CHFR ATF3 MAP3K7 MAFB UQCRC2 GCLM EGR2 NR2F2 RCHY1 CXCR2 FYTTD1 ZNF564 ARHGEF11 PGAM5 GFPT1 ALOX5 SNTB2 CAPRIN2 RPA3 FYB1 TMOD1 CMKLR2 ADGRG3 PKP4 NFIL3 VEGFA GIMAP7 THOC6 HNRNPUL2 JOSD2 PPM1B RPL14 DVL3 TMLHE NIPSNAP2 ACTN1 COQ5 MFHAS1 POFUT1 SPECC1 LHX2 SYAP1 ZNF91 B9D1 CLDN15 RELA CRABP1 RASSF1 DMAC2L DIRAS3 TGS1 RFWD3 PARS2 MIIP EDEM1 CRY2 GCSH IRF6 GNB4 GALNT15 CCR7 HEATR1 TRIP4 FUT2 ZNF524 ZNF460 CMPK2 ECH1 MMP26 PARP8 CEP135 NUP153 ZFYVE19 HNF1B NOP56 PDLIM4 GSTZ1 SOX9 FXYD5 NSF SLC25A51 RNF130 RNF121 SLCO2B1 CPXM1 OSGIN1 HSD17B2 RFX3 TSC22D3 PPP2CB AASS APTX CYTH4 IMPG2 SFXN5 ENOSF1 ID2 OTUD6B KCNK13 MSRB2 STOX1 KLB KRABD4 CAST JSRP1 TRRAP RSAD2 SYF2 CD44 UNK GALNT16 DLL1 CD68 CMIP CREB1 SLC12A9 ATP1A1 NDUFS7 SEC14L1 NIP7 NDUFC2 RNF17 METTL1 UBE2Z ERRFI1 VPS41 PPP1R16A TNFSF15 ZNF280C TCF4 CFH CXCL12 SLC25A25 MRPL39 SAMD4A ALKBH7 RASL12 SERTAD3 EPHX1 GCA ZCWPW1 RBM23 LIME1 NEDD9 BEST1 ARID5B UGT2B7 LARGE1 HDDC3 BPHL ALDH3A1 PTPRA STAB2 DIP2A NDUFB2 CLMP ATXN7L2 ATF5 TMEM17 MYOZ1 POTEM CCN1 TGFA EPHA4 ELF3 GJD3 KLRD1 PPARG KRT222 ZNF266 TIMM10 REEP1 CERT1 RTKN POLR3GL CNTNAP1 RNF24 GCHFR ARHGAP9 FTSJ1 SYTL3 UPK1A TPPP3 MAFF MRPL36 RAB3IL1 MBP MLXIPL KLF17 NRIP1 GMNN CACNA1H SLC7A2 TATDN3 C5AR1 RRP7A MTRR DOP1B YBX2 ERAP2 GJA5 TAP1 CKB VCL PSMC4 APCDD1 LGI2 CDH19 PTGES FEZ1 NCKAP5L IRAK2 PPA2 ZBTB16 CYP3A5 TRO TRIM9 SLC25A3 ADORA3 CIPC CTNNBIP1 PCDHB9 TOR1B MAD2L1 DPM3 IER3 SEZ6L2 SCO2 FANCD2 TRANK1 IL17RB UBL5 VIL1 MGST3 DHX9 DDX60 ARL3 ARHGAP4 RGS2 SPOCK1 MCM8 MSC UBR3 TPCN1 CLDN2 UGT2B17 TLCD3A SYT4 PPOX CD96 OGN CDH23 FLVCR2 SYT15 TDP1 PCYOX1 NACC2 HLA-DRB1 JAK2 CPS1 ANGPT2 ADAM17 GPR12 KAZALD1 SYN1 ATG12 SHMT1 GPR108 PRMT6 SEC23IP TRIM52 FSTL3 CLEC5A ETFDH BAMBI SYBU GSDMA MARK3 KRT32 TGFB1I1 WARS2 HAUS2 CYP2C18 B3GAT1 MAFG PDCD4 PPP1R1B CLDN23 SIRT4 PPP6R2 ZCCHC12 TP53I3 ZNF322 MYL5 CD9 IRF7 GINS3 GEM ATP13A1 AZIN1 GNA14 GPR68 LAMB4 SERPINB8 SDHD CIDEC PHYHIPL PLEKHG6 HRCT1 ADRA1D DLAT TAGLN SHLD2 RPP25 PUS1 FXN ARID1A FCAR NPTX2 VKORC1L1 VNN1 TRIM34 XAF1 ADAMTSL4 NCAPD2 CAPN15 TOP1MT CD37 SLC45A4 KRT27 CCT6B SDHC IAH1 COL8A2 CARM1 ELOB MRPL2 SLC41A2 SERF2 RMDN3 TDG ARHGAP23 VGLL3 PSAT1 ABCA6 ANO3 OTUD4 FOXA2 SURF1 RAP1GAP2 SLC46A3 N4BP2 PRPF38B PRPF19 SUSD6 CDKN1A WSB1 BLCAP RNF141 ADSS1 RCOR2 CRBN DEF8 NNMT ADIPOQ SLC35A2 CLYBL TBC1D2 LDHD MESP1 LIPA ZMYND12 ABHD1 STN1 MN1 BDNF KBTBD11 PITPNB MTSS1 SULT1B1 SKI RBM6 TMEM107 CNTNAP3B MAGI3 RAI14 ISG15 BET1L AKR1C3 HLA-DRA SLC38A12 CLIP2 TNFRSF6B PPP2R5A NAALADL1 PFKFB2 ATP7A CELF1 CDKN1C LIF MGST2 TNFAIP3 COX7A2 FAM131A CHST3 MS4A7 FNBP1 IER2 CCDC86 TSPAN17 PER1 CKMT2 CCL3L1 PCBD1 OLFM2 TPM1 COG3 SNX7 MAP3K8 FGA GPC6 SACK1D HOOK3 NUFIP2 ABCB7 AKR1B10 LRRC17 DDX21 OSM IFI16 PLA2G2D SIRT2 PI4K2B HOXD12 TMEM14C HACL2 KIR2DL4 BEND4 BTD H6PD DACT2 DEFB132 AGFG1 LACTB MICOS13 ATP8B4 BNC2 WDR6 DMTN NCOA2 ZNF773 FOXC1 AKR1C2 INPP5E EBF1 HCFC1R1 VWCE ARL17A GALNT4 RBM14 CNGA1 NQO2 WBP1 MMD PRRC2C SHB TSPAN7 SLC25A43 ACAT1 TF UPK3B WDR77 ZBTB18 GZMA HAS1 FST RHBDL2 NAGA TRAM2 ZNF486 RAI1 THOC5 BICRA VANGL2 LILRB2 PPP1R15A DDX31 TRIB1 PDHX SMARCD2 SLCO2A1 ST3GAL3 CASP10 ID1 PHACTR3 PGLS MT2A ST3GAL2 PEX19 ACSS1 C2CD2 BCCIP MRPL21 GPR146 SUB1 LYPLAL1 RRAGB CLN8 BLVRB TTR CSRP2 DHDDS NOD1 ZNF12 CD74 PLXNB2 CXCL9 STK38L LTBR LYPD6 LRCH1 RRBP1 EXTL3 ABHD14A GDF10 POPDC1 FAM151A SOX8 GAS1 REG1A TENT5A ETV6 APOD RCAN1 NT5E SLC44A4 UBAP2L MMP21 EIF4E3 EGFL6 XPO6 PHLDA1 STARD10 LZTS1 OSMR COX7B BEX1 PPCS ICAM3 COX7A1
Column: pone.0053522.s004.xls-Male_VA_unadjusted-ILMN_GENE

Paper: PMC3538588 (part 3 of 3)
